Gene lists read by software from the paper's tables and supplementary files (Rummagene). Names were converted to human gene symbols, whatever the organism studied; row order is not kept.

Genes (841): ARHGAP35, ARRDC3, HIPK2, MARK2, EMILIN1, AP3M1, DNAL1, CSRNP2, ATN1, DNAAF3, LMLN, ATG7, B3GALT4, ROPN1L, IQGAP1, CSNK2B, GRAP2, SESTD1, AKR1B10, CSRNP3, DPEP1, ABI2, KATNAL1, CHRNA9, KRT15, BBS1, TLR10, EFHC1, SFR1, ITGB1, PRNP, CADPS2, ALG1, CCNH, PDCD6IP, CRNKL1, SEPTIN4, EGFR, NTN3, DCTN2, AFG1L, ACTB, ORM1, SFXN5, TPM1, LGI1, LRRC56, MSN, IKZF2, POLR2K, ANO7, ANAPC2, DDX17, GLTP, BRMS1, ARSA, MDM2, CDC45, MORN3, MIDEAS, TRAF3, DRD5, SVOP, ADRB2, LRSAM1, AP2M1, MYO18A, HS3ST5, IFT140, DNAAF1, CNPY4, SPTBN1, NME5, PTF1A, DDI2, FAM9B, REDIC1, BLTP1, PES1, ACAT2, ATXN2, ATP2B3, AURKA, ACOX1, BCL2L11, COTL1, GCKR, CSTF3, KIF4A, OPLAH, NAA50, TNNT3, DYNLL2, C19orf73, TRIM46, SMC4, LRP2, ADH1A, KLC4, CEP290, PDE6D, CCDC141, CDK3, HEYL, HLCS, CCNE1, INVS, ISL1, CCDC102B, CAP1, RNASET2, TSC22D4, ARRDC1, KRT8, BBLN, ATXN1, AK7, FBF1, ELAC2, TMEM170A, NAA30, CDK2AP1, DISC1, BCAR1, CCZ1B, SPTBN5, AR, GRB2, DNAH9, HDLBP, VPS4B, ACAA2, DHX57, COBLL1, CERS6, RPGRIP1L, DGKZ, APPBP2, TCF4, DNAAF2, COL11A2, AP3B1, KRTAP10-8, IFT43, NIPBL, CPLANE1, CRHBP, ODAD1, DNAH3, CALM1, PLAA, NONO, BBS4, APOC3, ACTN1, THRB, BAK1, TRIM35, IL13RA1, CMBL, CSNK1A1, NTHL1, ANAPC13, PPP2R5D, FZD5, CLTC, HDAC9, B9D2, CCNA2, OARD1, CHMP4A, BMF, BARD1, ADAM15, SPEF2, CAV2, VPS37A, COL4A1, CYBB, CCDC102A, RPGR, CCDC92, EXOC7, DVL1, FBXL2, PDCD5, PNMA5, CLTA, COX5A, ITSN1, IFT88, FGFR4, FHOD1, DNAJA4, BDKRB1, EIF3D, CCAR2, LAMTOR2, ABHD15, BBS2, COASY, CSK, CDK1, PDLIM7, TP53, BCR, TRIM74, ARID2, MMD2, CBLB, ARMH4, ABCA1, DVL2, IFT22, WDCP, NEK8, CSPP1, HIP1, FANCA, IFT57, DNAI7, NCOA1, ARK2N, INTS8, FUT4, CCDC42, THEM6, MAPK6, CYCS, DNAH2, CCDC87, CHMP1B, NME8, SSH3, ATPSCKMT, NDNF, TRIM54, LIMS1, MEN1, DAGLB, HEPH, ESYT3, NEURL2, DZIP1L, BMPR2, KRT31, PNLDC1, KHDRBS1, TAF8, RBM45, DYNLL1, ANXA5, CAB39, CTNND2, DES, MDH2, AKAP9, QRFPR, KLHDC3, CACNA1E, FSD2, DEMA1, C1orf50, FKBP7, SCNN1A, CIROZ, RSPH9, CNIH3, KIF5A, ETNPPL, ALDH8A1, DOCK9, RPGRIP1, POLA2, LRRC73, SPAG16, DAXX, C17orf67, CHMP1A, EFR3B, BBS5, CIBAR1, ATP8A2, NEDD4, RGS22, TMEM216, PKD2L1, HUWE1, C1orf216, CIAO2B, PKHD1, ADH1C, GNG12, LCA5, FHL2, GTF2B, CHMP4C, ABCE1, TRAIP, ARR3, KIFC3, DNAAF5, DNMT1, RSPH6A, DRC3, DNAAF4, RSPH4A, RSPH14, DRD1, AK2, CCP110, ODAD2, CDC37, MOGS, ASF1A, ADAD1, CABLES2, ASTE1, MAGEB2, COPG1, CALM2, TRIM23, RPF1, CENPO, FYB2, COL1A1, PKD2, TAB2, SLC38A6, GALR2, CADPS, ATXN10, IFT80, CELSR3, DHH, CALHM6, CRIPT, PNMA1, EFEMP2, SNED1, IFT172, CBY1, CDKN2A, RPS13, CD5, RACGAP1, BBS7, IHO1, CHMP5, LRRC3, FLNB, FAM222A, CCDC40, CATSPERZ, DNAH10, ERP29, SNAP91, KRT40, MEIG1, IFT122, DNAI2, CABP2, CACTIN, MICU3, CCNA1, SMN2, DNAI1, CBX8, NUP54, DAW1, ADORA2A, CCDC93, CBFB, MGRN1, CPNE2, ACTR6, TADA3, SMC2, CYP4F3, CETN3, HAUS1, CHMP2A, DYDC1, SNF8, CAMK2D, NPHP4, SPATS1, ACBD3, MTAP, TTC28, DMAP1, FUNDC2, CAMLG, AADACL3, ILK, IFITM1, DNAH11, DNAJC27, MRPS7, ESRRG, GABPB1, OR1F1, ATL3, COQ5, CTDSP1, PLA2G15, ITSN2, ANKRD13D, DNAJC21, NWD2, GALR3, NPY2R, ATP6V1C2, NSUN4, CACNB1, COL2A1, DYDC2, PIP4K2A, RGS17, FERRY3, CRTAP, CDC5L, CDH1, IFT70A, ATG10, MYL11, SCNN1G, ABCF3, NR0B2, FA2H, ATG4B, CYP3A4, FN1, CA4, ADGRL3, PPP1CB, RNF41, DDX24, RTRAF, AATF, GMCL1, FIRRM, AMOTL2, GPR161, CDKN1A, IQCB1, LMO4, ADGRG5, DYNC1I2, CD2AP, CENPQ, BBS12, NPY5R, CDR2, MCHR1, AEN, DYNLRB1, B9D1, DYNLRB2, C7orf57, DNAJA3, TRIM27, FABP3, DNAJC14, NPHP3, PTPN21, GLCCI1, DCTN1, CPQ, NPHS1, DPP7, MCM3AP, DDX3Y, DPPA4, NR1H2, NIPAL2, OLFM1, INCA1, HCK, IFT52, IFT54, CCDC50, PCM1, MACF1, EDIL3, CASTOR1, CABP5, DNALI1, SPAG1, EPC1, CALHM5, RPS21, CD3E, GAL, DENND2B, HIF1AN, GPR83, WASHC3, DRC1, AHI1, DNAJB1, CA2, CTNNA1, PPFIBP2, CXCR1, IMMT, OSMR, NUBPL, A2M, NR3C1, EML4, CLASP2, DYNLT1, MOGAT2, JUN, PAPLN, ADA, ENTHD1, CORO2A, TENT5C, DPP3, PRKCA, RNF181, TRIM42, KIF23, PTCH2, CABIN1, ARHGAP21, IFT27, DST, DNAL4, ATF7IP, NPHP1, ACTC1, OTUD1, MBIP, DNAJB13, CCNC, CDV3, AKT1, RSPH3, PDCD6, CSRP2, ATL1, FRMD4A, DOC2B, KEAP1, GALNT10, FAM161A, BRIX1, PITPNB, FLNA, BCAS1, COL18A1, CCNB1, DRC2, PDCD2L, ADGRF4, BRCA1, CPVL, IFT25, RNF111, DZIP3, DCTN4, EIF4A3, TMEM231, KRTAP10-3, DRC4, DGKE, BAG3, EIF3E, DNAAF11, ARFRP1, CHD2, DYNC1I1, CHIC2, SAC3D1, CENPE, SMC3, MKRN1, ACTG1, DCLK2, APP, DNM3, TRAPPC14, ACTR3, IFT46, MYOF, USHBP1, C12orf76, LRP1, EXOC1, FBL, DNAH1, PKD1, IFT81, DNAJC13, RASSF5, RAD18, IKBKG, VPS4A, AQP3, CHCHD3, DNAH12, CC2D2A, KIFC1, PDPK1, RPS6KA2, CBX5, CEP55, VPS28, DNAJB9, SAXO1, MFAP1, CETN2, RSPH10B, IFT20, CIPC, C2orf69, APTX, CEP72, CCDC47, DMD, CD3G, DRC7, FILIP1, NPM1, PDIA3, NRBP1, DIAPH1, AMBRA1, PHLPP1, CSTF2T, PTCH1, DNAH14, CKB, NPY, NUDT12, COX5B, CELA2A, TPST2, ACTN2, HMG20A, PACS1, FGF13, ARL13B, DLGAP1, DNAJB11, GABARAP, CABLES1, IHH, FNDC3A, SCAMP3, HGS, ANK2, CPEB1, DNM2, ALKBH2, TRMT9B, HNRNPA3, ERG28, CHMP4B, RNF126, LMBRD2, ABCC3, ADORA1, ARL2, CCT5, SPATA31H1, HNRNPA2B1, DAZ1, CDK18, NEGR1, MAGEA8, DNAH5, GOLGA4, CFDP1, ATP6AP1, BBS9, FOXK1, RPL37A, ADAT1, PIH1D1, SKIL, HS6ST1, KIF11, NDUFAF6, CCDC146, KDM1A, GATAD2B, BLZF1, CEP57L1, DNAH8, ACTN3, MASP2, CCNE2, MSL1, SERINC1, EXOSC9, CYP2C8, DYNLT3, ALDH7A1, RIGI, TSG101, MVB12A, GCC1, COX7B, MGAT2, DYNC1H1, ACVR1, AKAP3, KRTAP5-1, ERMAP, HDHD2, NEDD4L, PILRA, UBA52, CTNNB1, COPG2, MRPL18, DTNBP1, APOL2, HOXA1, BLOC1S6, HTT, ANP32A, GGCX, LOXHD1, OXCT1, FLNC, IQCE, HAX1, ERP44, KRT13, NADSYN1, AK9, CACNA1G, FEM1C, HBEGF, TADA2B, CHP1, PHAF1, CCDC39, TAX1BP1, ECM2, BAG2, COL7A1, ZFTRAF1, GOLGA2, GBF1, MYCBP2, CDS2, ARHGAP32, HYDIN, BLOC1S1, CEP76, FBXO44, JUP, CNTNAP4, PRRT2, PKD1L1, GDAP2, APOC2, CSN2, CAPSL, EP300, CST1, MKRN3, TCF12, CD80, EFCAB6, CLIC6, LAMA5, GRID2IP, DNAH6, KDM2B, APOBEC3A, ACP4, NPLOC4, NUTM1, KIF3A, DOC2A, F2R, COMMD1, KRT18, BIRC2, G6PC2, ATP6AP2, CACNA1I, DEUP1, LAPTM4B, C1orf87, HTRA2, KIFAP3, ALDOA, MAPK15, BAD, DTNB, CARD9, CASP1, TOM1L1, DLG4, GGA3, CALY, ROCK1, CDH6, TLN2, ABHD14A, REL, MME, NFE2, CPD, CETN1, MATN1, JAK2, CASP8, NADK2, ADAP1, GGA1, PACS2, PLEKHA3, GID4, RALGDS, MKS1, DNAH7, SYCE1, AGAP1, ABCA13, HSPA1A, NUP160, PRKACA, SCRIB, BRSK1, AAGAB, CS, AGTPBP1, CLIP2, RSPH1, DRD2, DAP, CALML5
Column: 41598_2020_72024_MOESM2_ESM.xlsx-PPIs_in_the_Interactome-Gene_1
Caption: predicted for each of the cilia genes using our High-precision Protein–Protein Interaction Prediction (HiPPIP) model4**2**  Supplementary Information2

Genes (162): DNAJB13, ARL13B, IFT46, DRC2, DDI2, TSG101, IFT122, EFHC1, MCHR1, DRC7, PPP1CB, DRC3, DNAI2, IFT172, BBIP1, B9D2, RPGRIP1L, HYDIN, DNAI3, DNAJB1, IFT140, DNAAF11, PKHD1, DNAH11, PTCH1, IFT25, TCTN2, PKD1, VPS4B, DNALI1, BBS4, DYNLRB1, DNAH1, TCTN1, NME5, CC2D2A, ATXN10, DRC4, DNAH12, DAW1, DYNLT1, TCTN3, VPS37A, CCDC39, LCA5, GPR161, DNAH9, DNAAF4, DRC5, DNAH7, DRC1, RSPH1, DNAI1, IFT57, NEK8, RPGR, GALR2, PKD1L1, IFT22, TTC28, CCDC63, NPHP1, WDR35, TMEM231, DRD2, CCNA1, DNAAF1, BBS2, ATP8A2, IFT54, PKD2, IFT81, BBS1, BBS5, CDK3, IFT80, DNAH6, TMEM237, GPR83, B9D1, SPEF2, TTC8, DNAI7, TMEM67, DNAL1, DNAL4, RSPH9, PKD2L1, ODAD2, RPGRIP1, DRD5, HEPH, RSPH3, DYNLT2, DNAH10, WDR19, DNAH17, IFT52, CEP290, CBY1, DNAAF3, QRFPR, TMEM17, CETN3, NPY2R, DYNLL1, DYNLL2, IFT43, PIH1D1, GALR3, NPHP3, CETN1, ZMYND10, SMO, DNAH2, IFT27, VPS28, DYNLRB2, ROPN1L, TMEM216, BBS7, DNAH5, NPY5R, IFT88, NME8, ESYT3, CCDC40, CDC50B, PPIL6, IQCB1, RSPH4A, IFT74, DZIP1L, ZMYND12, DNAAF2, RSPH14, DNAH8, INVS, LRRC56, SPAG16, NPHP4, DNAH14, DYNLT3, PDCD6IP, LOXHD1, CETN2, SPAG17, TTC21B, RSPH10B, AK7, DNAH3, SPAG6, BBS9, SPAG1, DNAI4, IFT20, AHI1, MKS1, DRD1, RSPH6A, CHMP5, ODAD1
Column: 41598_2020_Article_72024.nxml--Cilia_gene
Caption: We assembled a list of **1**  Novel interactors of each of the cilia genesAHI1AK7ARL13BARMC4ATP8A2ATXN10B9D1B9D2BBIP1BBS1BBS2BBS4BBS5BBS7BBS9CASC1CBY1CC2D2ACCDC114CCDC135CCDC39CCDC40CCDC63CCDC65CCNA1CDK3CEP290CETN1CETN2CETN3CHMP5DAW1DDI2DNAAF1DNAAF2DNAAF3DNAH1DNAH10DNAH11DNAH12DNAH14DNAH17DNAH2DNAH3DNAH5DNAH6DNAH7DNAH8DNAH9DNAI1DNAI2DNAJB1DNAJB13DNAL1DNAL4DNALI1DRC1DRC7DRD1DRD2DRD5DYNLL1DYNLL2DYNLRB1DYNLRB2DYNLT1DYNLT3DYX1C1DZIP1LEFHC1ESYT3GALR2GALR3GAS8GPR161GPR83HEPHHSPB11HYDINIFT122IFT140IFT172IFT20IFT22IFT27IFT43IFT46IFT52IFT57IFT74IFT80IFT81IFT88INVSIQCB1LCA5LOXHD1LRRC48LRRC56LRRC6MCHR1MKS1NEK8NME5NME8NPHP1NPHP3NPHP4NPY2RNPY5RPDCD6IPPIH1D1PKD1PKD1L1PKD2PKD2L1PKHD1PPIL6PPP1CBPTCH1QRFPRRABL5ROPN1LRPGRRPGRIP1RPGRIP1LRSPH1RSPH10BRSPH3RSPH4ARSPH6ARSPH9RTDR1SMOSPAG1SPAG16SPAG17SPAG6SPEF2TCTE1TCTE3TCTN1TCTN2TCTN3TMEM17TMEM216TMEM231TMEM237TMEM30BTMEM67TRAF3IP1TSG101TTC21BTTC28TTC30BTTC8VPS28VPS37AVPS4BWDR19WDR35WDR63WDR78ZMYND10ZMYND12

Paper: PMC7515907 (part 2 of 2)
